Paper: PMC8674325
Source: Rummagene, which extracts columns of genes from supplementary tables. Genes are given as human symbols even where the study used another organism, and not in the table's order.

Column: 41398_2021_1742_MOESM2_ESM.docx-0-Gene_symbol
Caption: fast real-time PCR (Applied Biosystems, Foster City, CA, USA) using TaqMan probes (Supplementary Table **S1**)  Supplementary Tables
Genes (14): ASCL1, P2RY13, MKI67, VIM, HEXB, IL1B, CXCL8, IL6ST, P2RY12, IL6, FCGR1A, CD68, DCX, AIF1

Column: 41398_2021_1742_MOESM2_ESM.docx-1-; 41398_2021_1742_MOESM2_ESM.docx-2-; 41398_2021_1742_MOESM2_ESM.docx-3-
Caption: fast real-time PCR (Applied Biosystems, Foster City, CA, USA) using TaqMan probes (Supplementary Table **S1**)  Supplementary Tables
Genes (16): AIF1, IL1R1, P2RY12, VIM, IL6ST, IL6, ICAM1, CXCL8, CD68, CD14, IL6R, SERPINA3, P2RY13, FCGR3A, IL1B, HEXB
